Paper: PMC9412753 (part 1 of 2)
Gene lists read by software from the paper's tables and supplementary files (Rummagene). Names were converted to human gene symbols, whatever the organism studied; row order is not kept.

Column: Table_2.xlsx-Sheet1-Supplement_table_2_primers_of_the_top_20_hub_genes
Caption: data was analyzed according to the 2-△△Ct method. The primer sequences were available in **Supplementary Table 2**  Click here for additional data file
Genes (19): AGPAT4, CERCAM, COL1A2, COL3A1, COL4A2, COL5A1, COL8A2, FKBP10, IGFBP7, MXRA8, PGF, PTGDS, QSOX1, RHBDF1, SPON1, STING1, THY1, TIMP1, TMPRSS3

Column: Table_1.xlsx-Sheet1-Supplementary_table_1_ER_gene_set
Caption: group with FPKM less than 0.5, we acquired 1231 genes for further analysis ( **Supplementary Table 1**)  Click here for additional data file
Genes (167): ABCA7, ACADVL, ADD1, AGR2, AMFR, ARFGAP1, ASNS, ATF3, ATF4, ATF6, ATF6B, ATP6V0D1, ATXN3, AUP1, BAG3, BAG6, BAK1, BAX, BCL2L11, BFAR, BHLHA15, BOK, CALR, CALR3, CANX, CCL2, CCND1, CDK5RAP3, CLGN, COPS5, CREB3, CREB3L1, CREB3L2, CREB3L3, CREB3L4, CREBRF, CTDSP2, CTH, CUL3, CUL7, CXCL8, CXXC1, DAB2IP, DAXX, DCTN1, DDIT3, DDRGK1, DDX11, DERL1, DERL2, DERL3, DNAJB11, DNAJB12, DNAJB14, DNAJB9, DNAJC18, DNAJC3, EDEM1, EIF2AK3, EIF2S1, EP300, ERMP1, ERN1, ERN2, ERO1A, EXTL1, EXTL2, EXTL3, FGF21, FICD, FKBP14, GET3, GFPT1, GOSR2, GSK3A, HDAC6, HDGF, HERPUD1, HERPUD2, HSF1, HSP90B1, HSPA13, HSPA14, HSPA1A, HSPA1B, HSPA1L, HSPA2, HSPA5, HSPA6, HSPA8, HSPA9, HSPB8, HSPD1, HYOU1, IGFBP1, KDELR3, KLHDC3, KLHL15, LMNA, MBTPS1, MBTPS2, MYDGF, NCK1, NCK2, NFE2L2, OPTN, PACRG, PARP16, PDIA5, PDIA6, PIGBOS1, PIK3R1, PLA2G4B, POMT2, PPP1R15A, PPP1R15B, PPP2R5B, PREB, PRKN, PTPN1, PTPN2, RACK1, RHBDD1, RHBDD2, RNF121, RNF126, RNF175, RNF185, RNF5, SDF2L1, SEC31A, SELENOS, SERP1, SERP2, SHC1, SRPRA, SRPRB, SSR1, STUB1, SULT1A3, SULT1A4, SYVN1, TATDN2, TBL2, TLN1, TM7SF3, TMBIM6, TMED2, TMEM33, TMTC4, TOR1A, TPP1, TSPYL2, UBE2W, UFD1, UFL1, UGGT1, UGGT2, UMOD, VAPB, VCP, WFS1, WIPI1, XBP1, YIF1A, YOD1, ZBTB17

Column: Table_1.xlsx-Sheet1-Unnamed_1
Caption: group with FPKM less than 0.5, we acquired 1231 genes for further analysis ( **Supplementary Table 1**)  Click here for additional data file
Genes (92): ACADVL, ADD1, ARFGAP1, ASNS, ATF3, ATF4, ATF6, ATP6V0D1, CALR, CCL2, CEBPB, CEBPG, CREB3, CREB3L1, CREB3L2, CREB3L3, CREB3L4, CREBRF, CTDSP2, CUL7, CXCL8, CXXC1, DCP2, DCSTAMP, DCTN1, DDIT3, DDX11, DIS3, DNAJB11, DNAJB9, DNAJC3, EDEM1, EIF2AK3, EIF2S1, EIF2S2, EIF2S3, ERN1, EXOSC1, EXOSC2, EXOSC3, EXOSC4, EXOSC5, EXOSC6, EXOSC7, EXOSC8, EXOSC9, EXTL1, EXTL2, EXTL3, FKBP14, GFPT1, GOSR2, GSK3A, HDGF, HERPUD1, HSP90B1, HSPA5, HYOU1, IGFBP1, KDELR3, KHSRP, KLHDC3, LMNA, MBTPS1, MBTPS2, MYDGF, NFYA, NFYB, NFYC, PARN, PDIA5, PDIA6, PLA2G4B, PPP2R5B, PREB, SEC31A, SERP1, SHC1, SRPRA, SRPRB, SSR1, SULT1A3, SYVN1, TATDN2, TLN1, TPP1, TSPYL2, WFS1, WIPI1, XBP1, YIF1A, ZBTB17

Column: Table_1.xlsx-Sheet1-Unnamed_2
Caption: group with FPKM less than 0.5, we acquired 1231 genes for further analysis ( **Supplementary Table 1**)  Click here for additional data file
Genes (53): ABCA7, AGR2, AMFR, ARHGEF10L, ASNS, ATF3, ATF4, ATF6, ATF6B, ATG10, ATP2A2, BCL2L11, BOK, CALR, CCDC47, CCL2, CXCL8, DDIT3, EIF2A, EIF2AK3, EIF2S1, ERLIN1, ERLIN2, FBXW7, GSK3B, HERPUD1, HSP90B1, HSPA5, IGFBP1, INSIG1, INSIG2, LPCAT3, MBTPS1, MBTPS2, NCK1, NCK2, NFE2L2, PPP1R15A, PPP1R15B, PTPN1, PTPN2, SCAP, SELENOS, SPRING1, SREBF1, SREBF2, TMCO1, TMED2, TMEM33, TP53, WFS1, XBP1, ZBTB7B

Column: Table_1.xlsx-Sheet1-Unnamed_3
Caption: group with FPKM less than 0.5, we acquired 1231 genes for further analysis ( **Supplementary Table 1**)  Click here for additional data file
Genes (47): AUP1, BCAP31, BRSK2, CD81, CDC50A, CDC50B, CRYZL2P-SEC16B, DERL1, DERL2, DERL3, EDEM1, EDEM2, ERLEC1, FAF2, GCC2, HERPUD1, HM13, HSP90B1, INSIG1, MAP1LC3C, NPLOC4, OS9, PREB, RANGRF, RHBDD1, SAR1A, SAR1B, SEC13, SEC16A, SEC16B, SEC61B, SEL1L, SELENOS, SLC35D3, SLC51B, SORL1, SVIP, SYVN1, TECPR2, TM9SF4, TMEM129, UBAC2, UBE2G2, UBE2J1, UFD1, VCP, YOD1

Column: Table_1.xlsx-Sheet1-Unnamed_4
Caption: group with FPKM less than 0.5, we acquired 1231 genes for further analysis ( **Supplementary Table 1**)  Click here for additional data file
Genes (125): ABCB9, ALG14, AMFR, ARL6IP1, ATP5F1B, ATP5F1C, ATP5F1D, ATP5F1E, AUP1, B2M, CALR, DAD1, DDOST, DERL1, DERL2, DERL3, DNAJC10, DPM2, ELOVL6, EMC1, EMC10, EMC2, EMC3, EMC4, EMC6, EMC7, EMC8, EMC9, ERN1, ERN2, EXT2, FAF1, FAF2, FAM8A1, FKBP1A, GANAB, GET3, GPAA1, HLA-A, HM13, HSD17B12, HSPA5, HYOU1, INSIG1, INSIG2, KRTCAP2, MAGT1, MAP3K5, MARCHF6, MMGT1, MZB1, NBAS, NOS1, NPLOC4, ORMDL1, ORMDL2, ORMDL3, OS9, OST4, OSTC, P4HB, PDIA3, PDIA6, PIGA, PIGC, PIGH, PIGK, PIGM, PIGP, PIGQ, PIGS, PIGT, PIGU, PIGY, PRKCSH, PYURF, RHBDD2, RINT1, RNF125, RNF139, RP9, RPN1, RPN2, RYR1, SDF2L1, SEC11A, SEC11C, SEC61A1, SEC61A2, SEC61B, SEC61G, SEC63, SEL1L, SEL1L2, SELENOS, SPCS1, SPCS2, SPCS3, SPTLC1, SPTLC2, SPTLC3, SPTSSA, SPTSSB, SREBF2, SRP9, SRPRA, SRPRB, SSR4, STT3A, STT3B, SYVN1, TAP1, TAP2, TAPBP, TMEM258, TRAF2, TREX1, TUSC3, UBXN1, UBXN7, UFD1, UGT1A1, UGT3A1, VCP, ZW10

Column: Table_1.xlsx-Sheet1-Unnamed_5
Caption: group with FPKM less than 0.5, we acquired 1231 genes for further analysis ( **Supplementary Table 1**)  Click here for additional data file
Genes (35): AMFR, CALR, CANX, DERL1, DERL2, EDEM1, EDEM2, EDEM3, ENGASE, GANAB, MAN1B1, MARCHF6, MLEC, MOGS, NGLY1, OS9, PDIA3, PRKCSH, PSMC1, RAD23B, RNF103, RNF139, RNF185, RNF5, RPS27A, SEL1L, SYVN1, TRIM13, UBA52, UBB, UBC, UBXN1, UGGT1, UGGT2, VCP

Column: Table_1.xlsx-Sheet1-Unnamed_6
Caption: group with FPKM less than 0.5, we acquired 1231 genes for further analysis ( **Supplementary Table 1**)  Click here for additional data file
Genes (24): ATF4, ATF6, BBC3, BCL2, BCL2L11, BID, CASP2, CASP8, DDIT3, EIF2AK3, EIF2S1, ERN1, HSPA5, IL1B, MBTPS1, MBTPS2, NFE2L2, PMAIP1, PPP1R15A, RTCB, TNFRSF10B, TP53, TXNIP, XBP1

Column: Table_1.xlsx-Sheet1-Unnamed_7
Caption: group with FPKM less than 0.5, we acquired 1231 genes for further analysis ( **Supplementary Table 1**)  Click here for additional data file
Genes (170): AMFR, ATF4, ATF6, ATF6B, ATXN3, ATXN3L, BAG1, BAG2, BAK1, BAX, BCAP31, BCL2, CALR, CANX, CAPN1, CAPN2, CASP12, CKAP4, CRYAA, CRYAB, CUL1, DAD1, DDIT3, DDOST, DERL1, DERL2, DERL3, DNAJA1, DNAJA2, DNAJB1, DNAJB11, DNAJB12, DNAJB2, DNAJC1, DNAJC10, DNAJC3, DNAJC5, DNAJC5B, DNAJC5G, EDEM1, EDEM2, EDEM3, EIF2AK1, EIF2AK2, EIF2AK3, EIF2AK4, EIF2S1, ERLEC1, ERN1, ERO1A, ERO1B, ERP29, FBXO2, FBXO6, GANAB, HERPUD1, HSP90AA1, HSP90AB1, HSP90B1, HSPA1A, HSPA1B, HSPA1L, HSPA2, HSPA4L, HSPA5, HSPA6, HSPA8, HSPBP1, HSPH1, HYOU1, LMAN1, LMAN1L, LMAN2, MAN1A1, MAN1A2, MAN1B1, MAN1C1, MAP2K7, MAP3K5, MAPK10, MAPK8, MAPK9, MARCHF6, MBTPS1, MBTPS2, MMP24-AS1-EDEM2, MOGS, NFE2L2, NGLY1, NPLOC4, NSFL1C, OS9, P4HB, PDIA3, PDIA4, PDIA6, PLAA, PPP1R15A, PREB, PRKCSH, PRKN, RAD23A, RAD23B, RBX1, RNF185, RNF5, RPN1, RPN2, RRBP1, SAR1A, SAR1B, SEC13, SEC23A, SEC23B, SEC24A, SEC24B, SEC24C, SEC24D, SEC31A, SEC31B, SEC61A1, SEC61A2, SEC61B, SEC61G, SEC62, SEC63, SEL1L, SEL1L2, SELENOS, SIL1, SKP1, SSR1, SSR2, SSR3, SSR4, STT3A, STT3B, STUB1, SVIP, SYVN1, TRAF2, TRAM1, TRAM1L1, TUSC3, TXNDC5, UBE2D1, UBE2D2, UBE2D3, UBE2D4, UBE2G1, UBE2G2, UBE2J1, UBE2J2, UBE4B, UBQLN1, UBQLN2, UBQLN3, UBQLN4, UBXN1, UBXN2A, UBXN4, UBXN6, UBXN8, UFD1, UGGT1, UGGT2, VCP, WFS1, XBP1, YOD1

Column: Table_1.xlsx-Sheet1-Unnamed_8
Caption: group with FPKM less than 0.5, we acquired 1231 genes for further analysis ( **Supplementary Table 1**)  Click here for additional data file
Genes (25): APP, ATP2A1, ATP2A2, BAK1, BAX, BCAP31, BCL2, CAMK2D, CCDC47, FIS1, GRINA, HERPUD1, ITPR1, KCTD17, PACS2, PML, PSEN1, RAP1GDS1, SELENOK, TGM2, THADA, TMBIM6, TMCO1, TMTC4, WFS1

Column: Table_1.xlsx-Sheet1-Unnamed_9
Caption: group with FPKM less than 0.5, we acquired 1231 genes for further analysis ( **Supplementary Table 1**)  Click here for additional data file
Genes (19): CANX, CUL1, EDEM1, FBXO2, GANAB, MAN1A1, MAN1A2, MAN1C1, MAN2A2, MAN2B1, MAN2C1, MOGS, RBX1, SAE1, SEC61A1, SKP1, UBA2, UBE2I, UGGT1

Column: Table_1.xlsx-Sheet1-Unnamed_10
Caption: group with FPKM less than 0.5, we acquired 1231 genes for further analysis ( **Supplementary Table 1**)  Click here for additional data file
Genes (28): ATXN3, AUP1, BAG6, CLPP, CUL3, DERL1, FBXL17, HDAC6, KLHL15, LONP1, LONP2, NGLY1, OMA1, POMT2, RNF126, RNF185, RNF5, SDF2L1, STUB1, TOR1A, UBE2W, UFD1, UGGT1, UGGT2, VCP, YME1L1, ZER1, ZYG11B

Column: Table_1.xlsx-Sheet1-Unnamed_11
Caption: group with FPKM less than 0.5, we acquired 1231 genes for further analysis ( **Supplementary Table 1**)  Click here for additional data file
Genes (155): ACTR10, ACTR1A, ANK1, ANK2, ANK3, ANKRD28, ARCN1, AREG, ARF1, ARF3, ARF4, ARF5, ARFGAP1, ARFGAP2, ARFGAP3, BET1, BET1L, CAPZA1, CAPZA2, CAPZA3, CAPZB, CD55, CD59, CNIH1, CNIH2, CNIH3, COG1, COG2, COG3, COG4, COG5, COG6, COG7, COG8, COL7A1, COPA, COPB1, COPB2, COPE, COPG1, COPG2, COPZ1, COPZ2, CSNK1D, CTSC, CTSZ, DCTN1, DCTN2, DCTN3, DCTN4, DCTN5, DCTN6, DYNC1H1, DYNC1I1, DYNC1I2, DYNC1LI1, DYNC1LI2, DYNLL1, DYNLL2, F5, F8, FOLR1, GBF1, GOLGA2, GOLGB1, GORASP1, GOSR1, GOSR2, GRIA1, INS, KDELR1, KDELR2, KDELR3, LMAN1, LMAN1L, LMAN2, LMAN2L, MCFD2, MIA2, MIA3, NAPA, NAPB, NAPG, NSF, PPP6C, PPP6R1, PPP6R3, PREB, RAB1A, RAB1B, SAR1B, SCFD1, SEC13, SEC16A, SEC16B, SEC22A, SEC22B, SEC22C, SEC23A, SEC23IP, SEC24A, SEC24B, SEC24C, SEC24D, SEC31A, SERPINA1, SPTA1, SPTAN1, SPTB, SPTBN1, SPTBN2, SPTBN4, SPTBN5, STX17, STX5, TBC1D20, TFG, TGFA, TMED10, TMED2, TMED3, TMED7, TMED9, TMEM115, TRAPPC1, TRAPPC10, TRAPPC2, TRAPPC2L, TRAPPC3, TRAPPC4, TRAPPC5, TRAPPC6A, TRAPPC6B, TRAPPC9, TUBA1A, TUBA1B, TUBA1C, TUBA3C, TUBA3D, TUBA3E, TUBA4A, TUBA4B, TUBA8, TUBAL3, TUBB1, TUBB2A, TUBB2B, TUBB3, TUBB4A, TUBB4B, TUBB6, TUBB8, TUBB8B, USO1, YKT6

Column: Table_1.xlsx-Sheet1-Unnamed_12
Caption: group with FPKM less than 0.5, we acquired 1231 genes for further analysis ( **Supplementary Table 1**)  Click here for additional data file
Genes (22): ALDH3A2, APP, BAG6, CAMLG, CYB5A, EMD, GET1, GET3, GET4, HMOX1, OTOF, PRNP, SEC61B, SEC61G, SERP1, SGTA, STX1A, STX5, UBE2J2, UBL4A, VAMP2, VAPA

Column: Table_1.xlsx-Sheet1-Unnamed_13
Caption: group with FPKM less than 0.5, we acquired 1231 genes for further analysis ( **Supplementary Table 1**)  Click here for additional data file
Genes (204): ACTR10, ACTR1A, ANK1, ANK2, ANK3, ANKRD28, ARCN1, AREG, ARF1, ARF4, ARFGAP1, ARFGAP2, ARFGAP3, BCAP29, BCAP31, BET1, BET1L, BGLAP, CAPZA1, CAPZA2, CAPZA3, CAPZB, CD55, CD59, CNIH1, CNIH2, CNIH3, CNIH4, COG1, COG2, COG3, COG4, COG5, COG6, COG7, COG8, COL7A1, COPA, COPB1, COPB2, COPE, COPG1, COPG2, COPZ1, COPZ2, CREB3L2, CRYZL2P-SEC16B, CSNK1D, CTAGE1, CTAGE15, CTAGE4, CTAGE6, CTAGE8, CTAGE9, CTSC, CTSZ, CUL3, DCTN1, DCTN2, DCTN3, DCTN4, DCTN5, DCTN6, DYNC1H1, DYNC1I1, DYNC1I2, DYNC1LI1, DYNC1LI2, DYNLL1, DYNLL2, ERGIC1, ERGIC2, ERGIC3, F10, F2, F5, F7, F8, F9, FOLR1, GAS1, GAS6, GBF1, GOLGA2, GOLGB1, GOLT1A, GOPC, GORASP1, GOSR1, GOSR2, GRIA1, HYOU1, IER3IP1, INS, INSIG1, KDELR1, KDELR2, KDELR3, KLHL12, LMAN1, LMAN1L, LMAN2, LMAN2L, LRRK2, MAPK15, MCFD2, MIA2, MIA3, MPPE1, NAPA, NRBP1, NRBP2, NSF, PDCD6, PEF1, PGAP1, PPP6C, PPP6R1, PPP6R3, PREB, PROC, PROS1, PROZ, RAB1A, RAB1B, RANGRF, RINT1, RNF139, SAR1A, SAR1B, SCAP, SCFD1, SEC13, SEC16A, SEC16B, SEC22A, SEC22B, SEC22C, SEC23A, SEC23B, SEC23IP, SEC24A, SEC24B, SEC24C, SEC24D, SEC31A, SEC31B, SERPINA1, SORL1, SPAST, SPTA1, SPTAN1, SPTB, SPTBN1, SPTBN2, SPTBN4, SPTBN5, STX17, STX18, STX5, TBC1D20, TEX261, TFG, TGFA, TICAM2, TMED1, TMED10, TMED2, TMED3, TMED4, TMED5, TMED6, TMED7, TMED9, TMEM115, TRAPPC1, TRAPPC10, TRAPPC11, TRAPPC12, TRAPPC2, TRAPPC2B, TRAPPC2L, TRAPPC3, TRAPPC3L, TRAPPC4, TRAPPC5, TRAPPC6A, TRAPPC6B, TRAPPC8, TRAPPC9, TRIP11, USO1, VAMP7, VAPA, VAPB, VCP, VTI1A, VTI1B, WHAMM, YIF1A, YIF1B, YIPF5, YKT6, ZW10

Column: Table_1.xlsx-Sheet1-Unnamed_14
Caption: group with FPKM less than 0.5, we acquired 1231 genes for further analysis ( **Supplementary Table 1**)  Click here for additional data file
Genes (18): ARL6IP1, ATL1, ATL2, ATL3, LNPK, RAB10, RAB18, RAB3GAP1, RAB3GAP2, REEP1, REEP2, REEP3, REEP4, RTN3, RTN4, TMEM170A, TMEM33, ZFYVE27

Column: Table_1.xlsx-Sheet1-Unnamed_15
Caption: group with FPKM less than 0.5, we acquired 1231 genes for further analysis ( **Supplementary Table 1**)  Click here for additional data file
Genes (12): CHMP4A, CHMP4B, GET3, HSPA5, SEC61A1, SEC61A2, SEC61B, SEC61G, SEC62, SEC63, SGTA, SGTB

Column: Table_1.xlsx-Sheet1-Unnamed_16
Caption: group with FPKM less than 0.5, we acquired 1231 genes for further analysis ( **Supplementary Table 1**)  Click here for additional data file
Genes (1947): A1CF, AADAC, ABCA1, ABCA4, ABCA7, ABCA8, ABCB6, ABCB9, ABCC12, ABCC6, ABCD1, ABCD4, ABCG1, ABHD12, ABHD12B, ABHD4, ABI1, ACER1, ACER3, ACO1, ACSBG1, ACSL1, ACSL3, ACSL4, ACSL5, ACSL6, ADAM10, ADAMTS13, ADAMTS5, ADAMTS7, ADAMTS9, ADAMTSL1, ADAMTSL4, ADIPOQ, ADORA1, ADPGK, AFP, AGA, AGL, AGMO, AGPAT1, AGPAT2, AGPAT3, AGPAT4, AGPAT5, AGR2, AGR3, AGTRAP, AHCYL1, AHCYL2, AHSA1, AHSG, AIFM3, AIMP1, AKAP6, ALB, ALDH3A1, ALDH3A2, ALG1, ALG10, ALG10B, ALG11, ALG12, ALG13, ALG14, ALG1L2, ALG2, ALG3, ALG5, ALG6, ALG8, ALG9, ALKBH1, ALOX5AP, AMBN, AMELX, AMFR, AMTN, ANGEL1, ANK1, ANK3, ANKLE2, ANKRD13C, ANKS4B, ANO5, ANO7, ANO8, ANP32A, ANTXR2, ANXA7, AOC3, APBB1, APEX1, APH1A, APH1B, APLP2, APOA1, APOA2, APOA4, APOA5, APOB, APOC1, APOD, APOE, APOL1, APOL2, APOO, APP, AQP11, AQP5, ARB2A, ARCN1, AREG, ARHGAP32, ARHGAP5, ARL6IP1, ARL6IP5, ARMC10, ARSA, ARSB, ARSD, ARSF, ARSG, ARSH, ARSI, ARSJ, ARSK, ARSL, ART1, ARV1, ASB11, ASGR2, ASPH, ASPNAT, ASS1, ATF6, ATF6B, ATG101, ATG13, ATG14, ATG2A, ATG2B, ATG9A, ATL1, ATL2, ATL3, ATP10A, ATP10B, ATP10D, ATP11A, ATP11B, ATP11C, ATP13A1, ATP1A1, ATP1A3, ATP2A1, ATP2A2, ATP2A3, ATP2C1, ATP2C2, ATP5F1B, ATP5F1C, ATP5F1D, ATP5F1E, ATP6AP1, ATP6AP2, ATP7A, ATP8A1, ATP8B1, ATP8B2, ATP8B3, ATXN3, AUP1, AVPR2, AWAT1, AWAT2, B2M, B3GALNT2, B3GALT5, B3GAT1, B3GLCT, BACE1, BACE2, BAK1, BAX, BCAP29, BCAP31, BCHE, BCL2, BCL2L10, BDKRB1, BECN1, BET1, BFAR, BGLAP, BMP15, BMP4, BNIP1, BNIP3, BNIP3L, BOK, BPIFB2, BRINP1, BRINP2, BRINP3, BRSK2, BSCL2, BSG, C18orf32, C19orf12, C2CD2L, C3, C3orf52, C4A, CA4, CACNA2D1, CALCRL, CALHM1, CALR, CALR3, CALU, CAMK2B, CAMK2D, CAMK2G, CAMLG, CANT1, CANX, CAPN2, CARD19, CASP12, CASP4, CASQ1, CASQ2, CAST, CAT, CATSPER3, CAV1, CAV3, CAVIN1, CBLN3, CCDC134, CCDC3, CCDC47, CCDC78, CCDC88A, CCDC88B, CCN1, CCR10, CD1D, CD320, CD3E, CD4, CD59, CD74, CDC14C, CDC42, CDC50A, CDC50B, CDH2, CDIPT, CDK1, CDKAL1, CDNF, CDS1, CDS2, CEMIP, CEPT1, CERCAM, CERKL, CERS1, CERS2, CERS3, CERS4, CERS5, CERS6, CERT1, CES1, CES2, CES3, CFP, CFTR, CGRRF1, CH25H, CHERP, CHGB, CHI3L1, CHODL, CHP1, CHPT1, CHRDL1, CHRM3, CIB1, CIDEC, CISD2, CKAP4, CLCC1, CLCN4, CLDN14, CLDN8, CLEC18A, CLEC18B, CLEC18C, CLEC2D, CLGN, CLN3, CLN5, CLN6, CLN8, CLSTN1, CLSTN2, CLSTN3, CLU, CMYA5, CNBP, CNIH1, CNIH2, CNIH3, CNIH4, CNPY1, CNPY2, CNPY3, CNR2, COL10A1, COL11A1, COL11A2, COL12A1, COL13A1, COL14A1, COL15A1, COL16A1, COL17A1, COL18A1, COL19A1, COL1A1, COL1A2, COL20A1, COL21A1, COL22A1, COL23A1, COL24A1, COL25A1, COL26A1, COL27A1, COL28A1, COL2A1, COL3A1, COL4A1, COL4A2, COL4A3, COL4A4, COL4A5, COL4A6, COL5A1, COL5A2, COL5A3, COL6A1, COL6A2, COL6A3, COL7A1, COL8A1, COL8A2, COL9A1, COL9A2, COL9A3, COLGALT1, COLGALT2, COPA, COPB1, COPB2, COPE, COPG1, COPG2, COPZ1, COPZ2, CP, CPEB4, CPED1, CPQ, CPT1C, CRABP2, CRAT, CREB3, CREB3L1, CREB3L2, CREB3L3, CREB3L4, CREG2, CRELD2, CRTAP, CRYZL2P-SEC16B, CSF1, CSH1, CSH2, CSPG5, CST3, CST7, CTAGE1, CTAGE15, CTAGE4, CTAGE6, CTAGE8, CTAGE9, CTDNEP1, CTSA, CTSC, CTSW, CTSZ, CUBN, CWH43, CYB561D2, CYB5A, CYB5R1, CYB5R2, CYB5R3, CYB5R4, CYB5R5, CYBA, CYBB, CYBC1, CYP17A1, CYP19A1, CYP1A1, CYP1A2, CYP1B1, CYP21A2, CYP26A1, CYP26B1, CYP26C1, CYP2A13, CYP2A6, CYP2A7, CYP2B6, CYP2C18, CYP2C19, CYP2C8, CYP2C9, CYP2D6, CYP2E1, CYP2F1, CYP2J2, CYP2R1, CYP2S1, CYP2U1, CYP2W1, CYP39A1, CYP3A4, CYP3A43, CYP3A5, CYP3A7, CYP46A1, CYP4A11, CYP4A22, CYP4B1, CYP4F11, CYP4F12, CYP4F2, CYP4F22, CYP4F3, CYP4F8, CYP4V2, CYP4X1, CYP4Z1, CYP51A1, CYP7A1, CYP7B1, CYP8B1, DAD1, DAG1, DBH, DBI, DCSTAMP, DDN, DDOST, DDRGK1, DEGS1, DEGS2, DERL1, DERL2, DERL3, DGAT1, DGAT2, DGAT2L6, DHCR24, DHCR7, DHDDS, DHRS1, DHRS3, DHRS4, DHRS7B, DHRS7C, DHRS9, DIAPH2, DIO1, DIPK1A, DIPK1B, DIPK1C, DISC1, DISP3, DLG1, DLG4, DMP1, DMPK, DNAJA1, DNAJB11, DNAJB12, DNAJB14, DNAJB2, DNAJB9, DNAJC1, DNAJC10, DNAJC14, DNAJC18, DNAJC25, DNAJC3, DNASE1L1, DNASE1L3, DNM1L, DOLK, DOLPP1, DPAGT1, DPM1, DPM2, DPM3, DRD1, DSE, DST, DTNBP1, DUOX1, DUOX2, DUOXA1, DUOXA2, DUS2, EBI3, EBP, EBPL, ECPAS, EDA, EDEM1, EDEM2, EDEM3, EDN1, EEF1B2, EEF1D, EEF1G, EGFR, EHD4, EI24, EIF2AK3, EIF5A, EIF5A2, EIF5AL1, ELAPOR1, ELAVL1, ELOVL1, ELOVL2, ELOVL3, ELOVL4, ELOVL5, ELOVL6, ELOVL7, EMC1, EMC10, EMC2, EMC3, EMC4, EMC6, EMC7, EMC8, EMC9, EMD, ENAM, ENTPD2, ENTPD5, EOGT, EPHA4, EPHA5, EPHB1, EPHX1, EPHX3, EPM2AIP1, ERAP1, ERAP2, ERG28, ERGIC1, ERGIC2, ERGIC3, ERLEC1, ERLIN1, ERLIN2, ERMARD, ERMP1, ERN1, ERN2, ERO1A, ERO1B, ERP27, ERP29, ERP44, ESD, ESYT1, ESYT2, ESYT3, EVA1A, EXT1, EXT2, EXTL1, EXTL2, EXTL3, F10, F12, F2, F5, F7, F8, F9, FA2H, FAAH, FADS1, FADS2, FADS3, FAF1, FAF2, FAIM2, FAM20A, FAM20C, FAM8A1, FATE1, FAXDC2, FBN1, FBXO2, FBXO6, FBXW7, FCRLB, FDFT1, FGA, FGB, FGD5, FGF23, FGFR3, FGFR4, FGG, FIBIN, FICD, FIS1, FITM1, FITM2, FKBP10, FKBP14, FKBP1A, FKBP1B, FKBP2, FKBP7, FKBP8, FKBP9, FKRP, FKTN, FLRT1, FLRT2, FLRT3, FLT3, FMN1, FMN2, FMO1, FMO2, FMO3, FMO4, FMO5, FN1, FNDC4, FNDC5, FOLR1, FOS, FOXRED2, FSD2, FSTL1, FSTL3, FTCD, FUCA2, FURIN, FYN, FZD6, FZD9, G6PC1, G6PC2, G6PC3, GABARAP, GABARAPL1, GABARAPL2, GALNT1, GALNT2, GANAB, GAS6, GASK1A, GBA1, GBA2, GCG, GDPD1, GDPD3, GET1, GET3, GGCX, GHDC, GHRL, GIGYF2, GIMAP1, GIMAP2, GIMAP7, GIMAP8, GIP, GJA1, GJB1, GJC1, GLRA1, GLUD1, GLUL, GLYATL2, GNAI3, GNAZ, GNPNAT1, GNRH1, GOLM1, GOLT1A, GOLT1B, GORASP2, GOSR2, GPAA1, GPAT3, GPAT4, GPC2, GPC3, GPER1, GPR37, GPR85, GPSM1, GPX7, GPX8, GRAMD1A, GRAMD1B, GRAMD1C, GRAMD2A, GRAMD4, GRIA1, GRIA2, GRIK5, GRIN2A, GRINA, GRIP1, GRM6, GRN, GSG1, GSTM2, GUCY2C, GUCY2D, H6PD, HACD1, HACD2, HACD3, HACD4, HACE1, HACL2, HADHB, HAP1, HAX1, HCRT, HERPUD1, HFE, HGFAC, HHAT, HHATL, HK2, HLA-A, HLA-B, HLA-C, HLA-DPA1, HLA-DPB1, HLA-DQA1, HLA-DQA2, HLA-DQB1, HLA-DQB2, HLA-DRA, HLA-DRB1, HLA-DRB3, HLA-DRB4, HLA-DRB5, HLA-E, HLA-F, HLA-G, HM13, HMGCLL1, HMGCR, HMOX1, HMOX2, HNRNPR, HPD, HPN, HPS6, HRC, HS1BP3, HSD11B1, HSD11B2, HSD17B11, HSD17B12, HSD17B13, HSD17B2, HSD17B3, HSD17B6, HSD17B7, HSD3B1, HSD3B2, HSD3B7, HSP90B1, HSPA13, HSPA1A, HSPA1B, HSPA5, HSPBP1, HTR5A, HTRA2, HTT, HYAL2, HYAL3, HYOU1, ICMT, IER3IP1, IFI27, IFIT2, IFNGR2, IGFBP1, IGFBP3, IGFBP4, IGFBP5, IGFBP7, IGLL1, IKBIP, IL12A, IL12B, IL15RA, IL23A, IL27, IL6, ILDR2, INPP5K, INS, INSIG1, INSIG2, IRAG1, IRAG2, IRGC, IRGM, ITGA5, ITGA8, ITIH2, ITPR1, ITPR2, ITPR3, JAGN1, JKAMP, JMJD8, JPH1, JPH2, JPH3, JPH4, JSRP1, KCNA1, KCNA2, KCNA5, KCNE2, KCNG3, KCNIP3, KCNIP4, KCNJ11, KCNJ2, KCNK2, KCNQ1, KCNRG, KCTD17, KDELR1, KDELR2, KDELR3, KDR, KDSR, KEAP1, KIF1C, KIFAP3, KL, KLB, KLHL14, KLHL41, KLK6, KNG1, KPNA2, KPNB1, KRTCAP2, KSR1, KTN1, LACC1, LAMA3, LAMB1, LAMB2, LAMC1, LARS1, LBR, LCLAT1, LCT, LCTL, LDAF1, LDAH, LEMD2, LGALS1, LIN28A, LIPC, LMAN1, LMAN1L, LMAN2, LMAN2L, LMBR1L, LMBRD1, LMF1, LMF2, LNPK, LOC102724197, LOXL2, LPCAT1, LPCAT2, LPCAT3, LPCAT4, LPGAT1, LPIN1, LPIN2, LPIN3, LRAT, LRBA, LRIT1, LRIT3, LRP2, LRP5, LRP6, LRPAP1, LRRC59, LRRC8B, LRRC8C, LRRC8D, LRRC8E, LRRK2, LRRTM1, LRTOMT, LSG1, LSS, LTBP1, LTC4S, LYNX1, LYPLA1, MACO1, MAGEA3, MAGT1, MAL, MAMDC2, MAN1A1, MAN1A2, MAN1B1, MAN1C1, MANF, MAP2K1, MAP2K2, MAP3K5, MAPK8IP1, MARCHF1, MARCHF2, MARCHF5, MARCHF6, MATN3, MBOAT1, MBOAT2, MBOAT4, MBOAT7, MBTPS1, MBTPS2, MCFD2, MCRS1, MCTP1, MELTF, MEN1, MEPE, MESD, MEST, MFGE8, MFSD2A, MGAT4A, MGAT4B, MGAT4D, MGLL, MGRN1, MGST1, MGST2, MGST3, MIA2, MIA3, MINPP1, MIP, MLANA, MLC1, MLEC, MMGT1, MMP23B, MMP27, MOGAT1, MOGAT2, MOGAT3, MOGS, MOSPD1, MOSPD2, MOSPD3, MOXD1, MPDU1, MPIG6B, MPPE1, MR1, MRAP, MRAP2, MRLN, MS4A4A, MSLN, MSMO1, MSRB3, MTDH, MTMR12, MTMR6, MTMR9, MTOR, MTTP, MX1, MXRA7, MXRA8, MYDGF, MYMX, MYO1D, MYO5A, MYOC, MYORG, MYRF, MYRFL, MZB1, NAT8, NBAS, NBEAL2, NCEH1, NCF1, NCK1, NCK2, NCLN, NCSTN, NDFIP1, NDFIP2, NDRG4, NDUFB8, NECAB3, NENF, NEU4, NFE2L1, NHLRC1, NKIRAS1, NLRP3, NOL3, NOMO1, NOMO2, NOMO3, NOS1, NOS1AP, NOTCH1, NOTCH2, NOTCH3, NOTCH4, NOTUM, NOX4, NOX5, NPC1, NPC2, NPHS2, NPLOC4, NR3C2, NRROS, NRXN1, NSDHL, NSG1, NT5C3A, NTSR1, NUCB1, NUCB2, NUP210, NUS1, OAS1, OCA2, OLFM1, OPRM1, ORMDL1, ORMDL2, ORMDL3, OS9, OSBP, OSBP2, OSBPL3, OSBPL5, OSBPL6, OSBPL7, OSBPL8, OST4, OSTC, OTOF, OTULINL, P2RX3, P2RY13, P3H1, P3H2, P3H3, P3H4, P4HA1, P4HA2, P4HA3, P4HB, P4HTM, PACS2, PAFAH2, PANX1, PARK7, PARP16, PCDHA1, PCDHA2, PCK1, PCSK6, PCSK9, PCYT1A, PCYT1B, PCYT2, PDCD6, PDCD6IP, PDCL3, PDE2A, PDE3B, PDE9A, PDGFA, PDGFB, PDGFC, PDGFD, PDIA2, PDIA3, PDIA4, PDIA5, PDIA6, PDILT, PDXDC1, PDZD2, PDZD8, PEDS1, PEF1, PEMT, PENK, PEX16, PEX3, PGAP1, PGAP2, PGAP3, PGRMC1, PGRMC2, PGS1, PHEX, PHTF1, PHTF2, PI4KB, PIEZO1, PIGA, PIGB, PIGC, PIGF, PIGG, PIGH, PIGK, PIGL, PIGM, PIGN, PIGO, PIGP, PIGQ, PIGS, PIGT, PIGU, PIGV, PIGW, PIGX, PIGY, PIGZ, PIK3C2B, PIK3R1, PINK1, PIP4K2B, PIP4K2C, PITPNB, PITPNM1, PJA2, PKD1, PKD2, PKD2L1, PKHD1, PKM, PKMYT1, PLA2G2A, PLA2G4A, PLA2G4C, PLAAT3, PLAUR, PLCB4, PLCD4, PLD1, PLD2, PLD3, PLD4, PLEKHF2, PLIN1, PLIN2, PLN, PLOD1, PLOD2, PLOD3, PLP2, PLPP2, PLPP3, PLPP7, PLSCR2, PMEL, PML, PNLDC1, PNPLA2, PNPLA3, PNPLA6, PNPLA7, PNPLA8, PNPT1, POFUT1, POFUT2, POFUT3, POGLUT1, POGLUT2, POGLUT3, POM121, POM121C, POMGNT2, POMK, POMP, POMT1, POMT2, POR, PORCN, POU2F1, PPIB, PPM1L, PPP1R15A, PPP1R15B, PRCD, PRDX4, PREB, PRKCA, PRKCD, PRKCE, PRKCSH, PRKN, PRNP, PROC, PROM1, PROS1, PROZ, PRSS23, PRSS50, PRSS56, PRXL2B, PSEN1, PSEN2, PSENEN, PSKH1, PSMF1, PSMG1, PTDSS1, PTDSS2, PTGDS, PTGES, PTGFRN, PTGIS, PTGS1, PTGS2, PTN, PTP4A1, PTPN1, PTPN2, PTPN5, PTPRN2, PUM3, PXDN, PYCARD, PYURF, QSOX1, RAB10, RAB14, RAB18, RAB1A, RAB1B, RAB21, RAB2A, RAB2B, RAB32, RAB38, RAB3GAP1, RAB3GAP2, RAB6A, RAB9A, RAC1, RAET1G, RAET1L, RANGRF, RAP1GDS1, RASD1, RASGRF2, RASGRP1, RB1CC1, RCE1, RCN1, RCN2, RCN3, RDH10, RDH11, RDH12, RDH14, RDH16, RDH5, REEP1, REEP2, REEP3, REEP4, REEP5, REEP6, RER1, RESP18, RETREG1, RETSAT, RFT1, RGMA, RHBDD1, RHBDD2, RHBDF1, RHBDF2, RHEB, RHOA, RHOG, RIC3, RINT1, RNASET2, RNF103, RNF121, RNF122, RNF125, RNF128, RNF13, RNF133, RNF139, RNF145, RNF148, RNF170, RNF175, RNF180, RNF183, RNF185, RNF186, RNF19B, RNF26, RNF41, RNF43, RNF5, RNFT1, RP9, RPE65, RPL10, RPL10L, RPL13, RPL18, RPL21, RPL24, RPL27, RPL27A, RPL34, RPL36A, RPL36AL, RPL4, RPL41, RPL5, RPL6, RPLP0, RPN1, RPN2, RPS21, RPS23, RPS24, RPS26, RPS27A, RPS28, RPS29, RPS3, RPS3A, RPS6, RPS8, RRAS2, RRBP1, RSAD2, RTN1, RTN2, RTN3, RTN4, RTN4R, RYR1, RYR2, RYR3, S100A1, S100A10, S100A7, SACM1L, SAMD8, SAR1A, SAR1B, SARAF, SBF1, SC5D, SCAP, SCAPER, SCARA3, SCARB2, SCD, SCD5, SCFD1, SCG2, SCG3, SCGB1A1, SCN5A, SDC2, SDCBP, SDF2, SDF2L1, SDF4, SDR16C5, SEC11A, SEC11C, SEC13, SEC16A, SEC16B, SEC22A, SEC22B, SEC22C, SEC23A, SEC23B, SEC23IP, SEC24A, SEC24B, SEC24C, SEC24D, SEC31A, SEC31B, SEC61A1, SEC61A2, SEC61B, SEC61G, SEC62, SEC63, SEL1L, SEL1L2, SELENOF, SELENOI, SELENOK, SELENOM, SELENON, SELENOS, SELENOT, SEMA3B, SEMA4F, SERAC1, SERINC1, SERP1, SERP2, SERPINA1, SERPINA10, SERPINA2, SERPINC1, SERPIND1, SERPINH1, SET, SEZ6, SEZ6L, SEZ6L2, SFTPA1, SFTPA2, SFTPB, SFTPC, SFTPD, SGK1, SGMS1, SGMS2, SGPL1, SGPP1, SGPP2, SHH, SHISA2, SHISA3, SHISA5, SIGMAR1, SIL1, SLC10A7, SLC16A11, SLC17A3, SLC18A1, SLC1A1, SLC22A13, SLC26A11, SLC26A6, SLC27A1, SLC27A2, SLC27A3, SLC27A4, SLC27A5, SLC28A3, SLC2A4, SLC30A1, SLC30A9, SLC33A1, SLC35A2, SLC35B1, SLC35B2, SLC35B3, SLC35B4, SLC35D1, SLC35D3, SLC35G1, SLC36A1, SLC37A1, SLC37A2, SLC37A3, SLC37A4, SLC39A1, SLC39A13, SLC39A6, SLC39A7, SLC51A, SLC7A11, SLC8A3, SLC9A1, SLC9A6, SLMAP, SLN, SMIM14, SMPD2, SMPD4, SNX10, SOAT1, SOAT2, SORL1, SORT1, SPARCL1, SPAST, SPCS1, SPCS2, SPCS3, SPHK2, SPINK5, SPON1, SPP1, SPP2, SPPL2A, SPPL2B, SPPL2C, SPPL3, SPTLC1, SPTLC2, SPTLC3, SPTSSA, SPTSSB, SQLE, SQSTM1, SRD5A1, SRD5A2, SRD5A3, SREBF1, SREBF2, SRI, SRL, SRP54, SRP68, SRP72, SRP9, SRPK1, SRPRA, SRPRB, SRPX, SSR1, SSR2, SSR3, SSR4, STARD3, STARD3NL, STARD4, STAU1, STAU2, STBD1, STC2, STIM1, STIM2, STIMATE, STING1, STOM, STRIT1, STS, STT3A, STT3B, STUB1, STX17, STX18, STX5, STX8, SUCO, SULF1, SULF2, SULT2B1, SUMF1, SUMF2, SURF4, SV2A, SVIP, SYNCRIP, SYNE2, SYNE3, SYT6, SYVN1, TAFA1, TAP1, TAP2, TAPBP, TAPBPL, TAPT1, TAS2R16, TBC1D20, TBL2, TBXAS1, TCL1A, TECR, TECRL, TENM1, TENM2, TESPA1, TEX2, TEX261, TEX264, TF, TFG, TFPI, TGFA, TGM2, TGOLN2, TH, THADA, THBS1, THBS4, THY1, TICAM2, TIMP1, TKT, TLCD3A, TLCD3B, TLCD4, TLR3, TLR7, TLR8, TLR9, TM4SF20, TM6SF2, TM7SF2, TMBIM6, TMC6, TMC8, TMCC1, TMCC2, TMCC3, TMCO1, TMED1, TMED10, TMED2, TMED3, TMED4, TMED5, TMED6, TMED7, TMED9, TMEM100, TMEM106C, TMEM109, TMEM117, TMEM119, TMEM129, TMEM131L, TMEM132A, TMEM147, TMEM14A, TMEM170A, TMEM174, TMEM178A, TMEM203, TMEM208, TMEM214, TMEM230, TMEM235, TMEM247, TMEM258, TMEM259, TMEM33, TMEM38A, TMEM38B, TMEM39A, TMEM39B, TMEM41B, TMEM43, TMEM50A, TMEM50B, TMEM64, TMEM67, TMEM86B, TMEM8B, TMEM97, TMEM98, TMF1, TMPRSS3, TMT1A, TMTC1, TMTC2, TMTC3, TMTC4, TMX1, TMX2, TMX3, TNC, TOR1A, TOR1AIP2, TOR1B, TOR2A, TOR3A, TOR4A, TP53, TP63, TPBG, TPD52, TPST2, TPTE2, TRAF2, TRAM1, TRAM1L1, TRAM2, TRAPPC1, TRAPPC2, TRAPPC2B, TRAPPC2L, TRAPPC3, TRAPPC3L, TRAPPC4, TRAPPC5, TRAPPC6A, TRAPPC6B, TRAPPC9, TRDN, TREX1, TRIM13, TRIM59, TRIQK, TRPM4, TRPM8, TRPV4, TSN, TSPAN14, TSPAN15, TSPAN33, TSPAN5, TSPO, TSPO2, TTYH1, TUSC3, TXNDC11, TXNDC12, TXNDC16, TXNDC5, TXNRD3, TYRO3, UBA1, UBA5, UBA52, UBAC2, UBB, UBC, UBE2G2, UBE2J1, UBE2J2, UBIAD1, UBQLN1, UBQLN4, UBXN1, UBXN2A, UBXN2B, UBXN4, UBXN7, UBXN8, UCHL1, UFD1, UFL1, UFM1, UFSP2, UGGT1, UGGT2, UGT1A1, UGT1A10, UGT1A3, UGT1A4, UGT1A5, UGT1A6, UGT1A7, UGT1A8, UGT1A9, UGT2A1, UGT2A2, UGT2B10, UGT2B11, UGT2B15, UGT2B17, UGT2B28, UGT2B4, UGT2B7, UGT3A1, UGT8, ULBP1, ULBP2, ULK1, UMOD, UNC93B1, UPK1A, UPK3A, USE1, USO1, USP17L1, USP17L10, USP17L11, USP17L12, USP17L13, USP17L15, USP17L17, USP17L18, USP17L19, USP17L2, USP17L20, USP17L21, USP17L22, USP17L23, USP17L24, USP17L3, USP17L4, USP17L5, USP17L7, USP17L8, USP19, USP25, UTP15, UVRAG, VAC14, VAMP7, VAPA, VAPB, VASH1, VCAM1, VCAN, VCP, VCPIP1, VGF, VHL, VKORC1, VKORC1L1, VMA12, VMA21, VMA22, VMP1, VPREB1, VPREB3, VPS13A, VRK2, VTI1A, VTI1B, VTN, VWA1, VWF, WASHC5, WDFY4, WFS1, WLS, WNT1, WNT3, WNT3A, WNT4, WNT5A, WNT5B, WNT6, WNT7A, WNT7B, XBP1, XDH, XXYLT1, YIF1A, YIF1B, YIPF4, YIPF5, YIPF6, YIPF7, YKT6, YTHDC2, ZC3H12A, ZDHHC1, ZDHHC11, ZDHHC11B, ZDHHC12, ZDHHC13, ZDHHC14, ZDHHC15, ZDHHC16, ZDHHC18, ZDHHC19, ZDHHC2, ZDHHC20, ZDHHC21, ZDHHC22, ZDHHC23, ZDHHC24, ZDHHC3, ZDHHC4, ZDHHC6, ZDHHC7, ZDHHC9, ZFAND2B, ZFYVE1, ZFYVE27, ZMPSTE24, ZNRF4, ZP2, ZW10
